Paper: PMC9942875 (part 2 of 3)
Gene lists read by software from the paper's tables and supplementary files (Rummagene). Names were converted to human gene symbols, whatever the organism studied; row order is not kept.

Column: mmc2.xlsx-gRNAs-GENES; mmc2.xlsx-gRNAs-Gene
Caption: average from two independent screens performed on separate days. See also Figure S1 and **Table S1**  Table S1, CRISPR-Cas9 screens, Related to Figure 1
Genes (2079): A2M ABCB1 ABCB11 ABCB7 ABCC2 ABCC9 ABCE1 ABCF1 ABCG2 ABL1 ABL2 ABRA ACOT12 ACOT13 ACSS1 ACTL9 ACTR10 ACTRT1 ACVR1B ACVR2A ADA ADAM17 ADAM18 ADAM30 ADAMTS12 ADAMTS13 ADCY4 ADGRF5 ADGRG4 ADGRL2 ADNP2 ADORA2A AEBP1 AFM AGXT AHNAK AICDA AIF1 AIG1 AIP AJUBA AKR7A3 AKT1 AKT3 ALAD ALAS1 ALCAM ALDH1A2 ALDH3A1 ALDH7A1 ALG3 ALG5 ALK ALOX15B ALOX5 ALX3 AMER1 ANAPC1 ANAPC10 ANAPC11 ANAPC13 ANAPC2 ANAPC4 ANAPC5 ANAPC7 ANGPTL6 ANKLE2 ANKRD46 ANP32B ANXA1 ANXA13 APAF1 APC APP APPBP2 AQR AR ARAF AREL1 ARF3 ARF6 ARFGEF1 ARG1 ARG2 ARGFX ARHGAP21 ARHGAP35 ARHGEF18 ARID1A ARID2 ARIH2 ARNT2 ASB1 ASB10 ASB11 ASB12 ASB13 ASB14 ASB15 ASB16 ASB17 ASB18 ASB2 ASB3 ASB4 ASB5 ASB6 ASB7 ASB8 ASB9 ASCC3 ASPH ASXL1 ATF1 ATF2 ATF3 ATF4 ATF7IP ATG12 ATG13 ATG16L1 ATG2A ATG5 ATG7 ATM ATP6V0C ATP6V0D1 ATP6V1B2 ATP6V1G3 ATP9A ATR ATRX ATXN3 AWAT1 AXIN1 AXIN2 AXL B2M B3GAT1 BANF2 BANK1 BAP1 BATF BAX BCAR1 BCL10 BCL2 BCL2L1 BCL2L11 BCL6 BCOR BCORL1 BICC1 BID BIRC2 BIRC5 BLMH BLNK BMP15 BMPR1A BPIFA3 BPIFB6 BRAF BRCA1 BRCA2 BRD7 BRF2 BRINP1 BRINP2 BRWD3 BST2 BTBD1 BTBD6 BTK BTLA BTN1A1 BTN2A2 BTN3A1 BTN3A2 BTNL8 BTRC BUB1 BUD13 C10orf120 C10orf53 C16orf78 C19orf47 C1QA C1QB C20orf173 C3 C3AR1 C5 CA10 CA4 CABP2 CACNA1A CACNG4 CACNG5 CALR CAMP CANX CARD11 CARS1 CARS2 CASP1 CASP10 CASP3 CASP8 CBFB CBLB CBLL2 CCDC134 CCDC83 CCL1 CCL11 CCL13 CCL14 CCL15 CCL16 CCL17 CCL18 CCL19 CCL2 CCL20 CCL21 CCL22 CCL23 CCL24 CCL25 CCL26 CCL27 CCL28 CCL3 CCL4 CCL5 CCL7 CCL8 CCNA2 CCNB2 CCNC CCND1 CCND3 CCNF CCR1 CCR2 CCR3 CCR4 CCR5 CCR6 CCR7 CCR9 CCRL2 CCS CCT3 CCT8 CCT8L2 CD14 CD160 CD163 CD19 CD1A CD1C CD1D CD2 CD200 CD200R1L CD209 CD22 CD226 CD244 CD247 CD27 CD274 CD276 CD28 CD33 CD34 CD36 CD37 CD38 CD3D CD3E CD3G CD4 CD40 CD40LG CD44 CD47 CD48 CD5 CD52 CD53 CD55 CD58 CD59 CD6 CD63 CD68 CD69 CD70 CD74 CD79A CD79B CD80 CD83 CD86 CD8A CD8B CD99 CDC123 CDC16 CDC20 CDC23 CDC26 CDC27 CDC34 CDC42BPA CDC5L CDC7 CDH1 CDH5 CDHR2 CDK1 CDK12 CDK19 CDK4 CDK6 CDKN1A CDKN1B CDKN2A CDKN2C CDKN3 CDT1 CDX4 CDY1B CDY2B CEACAM1 CEACAM8 CEBPB CENPF CEP55 CEP57L1 CETN1 CFAP100 CFHR2 CFHR5 CHD3 CHD4 CHD8 CHEK2 CHIC2 CHMP2A CHRNA1 CHRNB3 CHUK CIC CIITA CKAP5 CKLF CLDN17 CLEC2A CLEC4A CLEC4C CLEC5A CLEC6A CLEC7A CLP1 CLRN1 CMKLR1 CNBD1 CNGA2 CNGB3 CNNM4 CNOT12 CNPY3 CNR2 COIL COL13A1 COL17A1 COL23A1 COL25A1 COL2A1 COL3A1 COPA COPB1 COPB2 COPE COPS5 COPZ1 CORO1A COX18 CPLANE1 CPNE8 CPSF2 CPSF3 CR2 CREB1 CREB3L2 CREB3L3 CREB5 CREBBP CROCC CRP CRTAM CRYGB CS CSE1L CSF1 CSF1R CSF2 CSF2RB CSF3 CSF3R CSH1 CSHL1 CSMD2 CSMD3 CST9 CST9L CTAG1B CTAG2 CTCF CTDP1 CTLA4 CTNNB1 CTNND1 CTR9 CTSG CTSL CTSS CTSV CUL1 CUL2 CUL3 CUL5 CUL7 CWF19L2 CX3CL1 CX3CR1 CXCL1 CXCL10 CXCL11 CXCL12 CXCL13 CXCL14 CXCL16 CXCL2 CXCL3 CXCL5 CXCL6 CXCL8 CXCL9 CXCR1 CXCR2 CXCR3 CXCR4 CXCR5 CXCR6 CXorf66 CYBA CYBB CYLC2 CYP11B2 DAGLA DAO DARS1 DAZAP1 DCAF8L1 DDB1 DDI1 DDX18 DDX20 DDX23 DDX3X DDX42 DDX56 DEFB1 DEFB104A DEFB127 DET1 DGAT2 DGAT2L6 DHDDS DHRS9 DHX16 DHX37 DLST DMBT1 DMD DMGDH DMRT1 DMXL2 DNAH5 DNAJA3 DNALI1 DNMT1 DNMT3A DNMT3B DOK6 DPP4 DRD3 DRG2 DSPP DST DTX3L DUSP21 DUSP4 DUSP6 DUT DYNC1I2 DYRK1A DYSF DZIP3 EBF4 EBI3 EEF1A1 EFCAB3 EFNA4 EFTUD2 EGFR EGR1 EGR2 EGR3 EHD3 EHMT1 EHMT2 EIF1AX EIF2AK2 EIF2B2 EIF2B3 EIF2B4 EIF2S3 EIF3A EIF3B EIF3D EIF3F EIF3I EIF4A3 ELAC2 ELF3 ELK1 ELOB ELOC ENDOG ENG ENPP3 ENTPD1 EOMES EP300 EPCAM EPHA2 EPHA3 ERAP1 ERAP2 ERBB2 ERBB3 ERC1 ERCC2 ERG ERH ESF1 ESR1 ETS1 ETV4 EVPL EXD2 EXOC7 EXOSC2 F13B FADD FAM171A1 FAM3B FAM47A FAM47B FAM47C FAS FASLG FAT1 FBXL12 FBXL13 FBXL14 FBXL15 FBXL16 FBXL18 FBXL19 FBXL20 FBXL22 FBXL3 FBXL4 FBXL5 FBXL7 FBXL8 FBXO10 FBXO15 FBXO17 FBXO2 FBXO21 FBXO22 FBXO27 FBXO30 FBXO31 FBXO32 FBXO4 FBXO40 FBXO41 FBXO44 FBXO5 FBXO6 FBXO7 FBXO9 FBXW10 FBXW11 FBXW12 FBXW2 FBXW4 FBXW5 FBXW7 FBXW8 FBXW9 FCER1G FCER2 FCGR1A FCGR2A FCGR2B FCGR3A FCGR3B FCMR FCRLA FEZF2 FGF4 FGF6 FGFR1 FGFR2 FGFR3 FLRT3 FLT3 FLT3LG FLVCR2 FN1 FNBP4 FNDC3B FOS FOXA1 FOXA2 FOXJ3 FOXM1 FOXO1 FOXP3 FOXR1 FREM2 FRMD4A FRMD7 FRS3 FSCB FSHR FUBP1 FUT4 FYB1 FYN FZR1 G6PD GABRA6 GABRB1 GABRE GADD45GIP1 GALNT14 GALNT7 GALNTL5 GAN GARIN3 GATA3 GATAD2B GBP1 GCM2 GDF2 GFRAL GH2 GHRH GHSR GINS1 GJA10 GJD2 GK2 GLDN GLE1 GLI2 GLI3 GLT6D1 GMEB2 GNA11 GNAQ GNAS GNB2 GNE GNLY GPAA1 GPI GPN1 GPR101 GPR139 GPR148 GPR151 GPR174 GPR18 GPR31 GPR32 GPR45 GPR84 GPS2 GPX1 GPX5 GRAMD1B GRAP2 GRIA2 GRIN2A GRIN2D GRM3 GRM6 GSC2 GSX1 GSX2 GTF2B GTF2I GTPBP4 GUSB GZMA GZMB GZMH GZMK GZMM H1-2 H1-8 H2AC1 H2BW2 H3-5 H4C7 HACE1 HAS1 HAVCR1 HAVCR2 HCRTR2 HDAC1 HDAC2 HDAC3 HDAC4 HDAC8 HECTD1 HECTD2 HECTD3 HECW2 HERC1 HERC2 HERC3 HERC4 HERC5 HERC6 HES1 HES5 HEY1 HEY2 HEYL HGF HHLA2 HIF1A HINFP HIVEP1 HLA-A HLA-B HLA-C HLA-DMA HLA-DMB HLA-DOA HLA-DOB HLA-DPA1 HLA-DPB1 HLA-DQA1 HLA-DQA2 HLA-DQB2 HLA-DRA HLA-DRB1 HLA-E HLA-F HLA-G HMBS HMGB1 HMGCS1 HMGXB4 HNRNPF HNRNPH1 HNRNPK HOXA1 HPS1 HRAS HRH1 HSD17B10 HSD17B12 HSFY2 HSPA5 HTR1A HTR3D HTRA4 HUWE1 HYAL2 HYOU1 IBSP ICAM1 ICAM2 ICAM3 ICAM4 ICOS ICOSLG ID2 ID3 IDE IDH1 IDH2 IDO1 IFI16 IFI27 IFI35 IFI44L IFI6 IFIH1 IFIT1 IFIT2 IFIT3 IFITM1 IFITM2 IFNA10 IFNA14 IFNA16 IFNA17 IFNA2 IFNA6 IFNA7 IFNAR1 IFNB1 IFNG IFNGR1 IFNGR2 IFNW1 IGBP1 IGF1R IGF2R IGSF6 IKBKB IKBKG IKZF1 IKZF2 IKZF3 IKZF4 IL10 IL10RA IL10RB IL11 IL11RA IL12A IL12B IL12RB2 IL13 IL13RA2 IL15 IL16 IL17A IL17F IL18 IL18BP IL19 IL1A IL1B IL1R1 IL1R2 IL1RAP IL1RN IL2 IL20 IL20RA IL20RB IL21 IL22 IL22RA1 IL22RA2 IL23A IL23R IL24 IL27 IL2RA IL2RB IL2RG IL3 IL31 IL32 IL33 IL36A IL38 IL3RA IL4 IL4R IL5 IL5RA IL6 IL6R IL6ST IL7 IL7R IL9 INO80 INPPL1 IPO11 IPO8 IPO9 IRAK1 IRAK2 IREB2 IRF1 IRF2 IRF3 IRF4 IRF5 IRF6 IRF7 IRF8 IRF9 IRS1 ISG15 ISG20 ITCH ITGA1 ITGA2 ITGA4 ITGA5 ITGA6 ITGA7 ITGA9 ITGAE ITGAL ITGAM ITGAV ITGAX ITGB1 ITGB2 ITGB3 ITGB4 ITGB5 ITGB7 ITIH2 ITK ITPR3 ITPRID2 JADE1 JAG1 JAK1 JAK2 JAK3 JAML JCHAIN KANSL1 KARS1 KAT8 KATNBL1 KBTBD13 KBTBD6 KBTBD7 KBTBD8 KCNG4 KCNJ12 KCNK10 KCNK18 KCNMA1 KCTD2 KCTD5 KCTD6 KCTD7 KDM5C KDM6A KDR KEAP1 KHDC3L KIF11 KIF12 KIF14 KIF20B KIF23 KIF4A KIR2DL1 KIR2DL3 KIR3DL3 KIT KLF2 KLF5 KLHL11 KLHL13 KLHL2 KLHL20 KLHL21 KLHL22 KLHL25 KLHL3 KLHL41 KLHL42 KLHL5 KLHL9 KLRB1 KLRD1 KLRF1 KLRG1 KLRK1 KMT2A KMT2B KMT2C KMT2D KRAS KREMEN1 KRT222 KRT26 KRT28 KRT5 KRT7 KRT82 KRTAP10-1 KRTAP10-10 KRTAP10-11 KRTAP10-12 KRTAP10-2 KRTAP10-5 KRTAP10-8 KRTAP11-1 KRTAP13-1 KRTAP13-3 KRTAP13-4 KRTAP15-1 KRTAP23-1 KRTAP26-1 KRTAP5-2 KRTAP9-3 L1CAM LAG3 LAIR1 LALBA LAMA4 LAMB1 LAMB4 LAMP1 LAMP3 LAMTOR4 LAPTM4B LAPTM5 LARP1 LARP4 LARS2 LAT LCK LCN2 LCN9 LEMD2 LENG8 LGALS1 LGALS3 LGALS9 LIF LILRA1 LILRB1 LILRB2 LMAN2 LMNA LMNB1 LMO7 LNPEP LNX1 LONP2 LONRF1 LRG1 LRP1 LRP2 LRR1 LRRC10 LRRC41 LRRC8A LRRTM3 LRRTM4 LRSAM1 LSM2 LSM3 LSM4 LSM5 LSM7 LST1 LTA LTB LTBP1 LTBR LTN1 LUZP4 LY9 LY96 LYN LYZ LYZL1 LYZL6 M6PR MACF1 MAD2L1 MADCAM1 MADD MAF MAGEA1 MAGEA10 MAGEA12 MAGEA3 MAGEA4 MAGEB10 MAGEB18 MAGEB4 MAGEC2 MAGEC3 MAK16 MAN2A1 MANBA MAP2 MAP2K1 MAP2K2 MAP2K4 MAP2K7 MAP3K1 MAP3K12 MAP3K5 MAP3K7 MAPK1 MAPK11 MAPK14 MAPK3 MAPK8 MAPKAPK2 MAPRE3 MAS1 MAT2A MBD3L1 MBD5 MBL2 MC1R MC2R MCL1 MCM7 MCMBP MED12 MED13L MED23 MED28 MED6 MED7 MEF2C MEF2D MELK MEP1A MERTK MET MEX3C MFAP1 MFSD8 MGA MGAT4A MGMT MGRN1 MIB2 MICAL2 MIF MINAR1 MKI67 MKRN1 MLANA MLH1 MLH3 MME MMP2 MMP9 MNDA MOGS MPO MRC1 MRC2 MRGPRX1 MRGPRX4 MRPS21 MS4A1 MS4A13 MS4A5 MSGN1 MSH2 MSH3 MST1R MTDH MTERF2 MTMR2 MTMR4 MTNR1B MTOR MTR MTTP MUC1 MX1 MYC MYCL MYD88 MYF5 MYH9 MYLIP MYO1B MYO1E N4BP1 NAA30 NAA38 NAPA NARS1 NAV2 NCAPD3 NCBP2 NCF1 NCF2 NCF4 NCOA6 NCOR1 NCR1 NCR3 NECTIN1 NECTIN2 NECTIN3 NECTIN4 NEDD1 NEDD4 NEDD4L NEUROD4 NEUROD6 NEUROG1 NF1 NF2 NFATC1 NFATC3 NFATC4 NFE2L2 NFKB1 NFKB2 NFKBIA NFKBIZ NHS NID2 NIFK NIN NIPBL NKG7 NLRP3 NLRP5 NLRP8 NMS NMT2 NOCT NOD1 NOD2 NOS2 NOTCH1 NOTCH2 NOTCH3 NOX3 NPEPPS NPIPA5 NPVF NR1I3 NRAS NRBF2 NRDE2 NRP1 NRP2 NRXN2 NSD1 NSF NT5E NTN3 NUCLEOLIN NUDCD2 NUDT21 NUMA1 NUP160 NUP214 NUP62 NUP93 NUTF2 NYX OAS1 OAS2 OAS3 OBSCN OC90 OCA2 OLIG3 OPN1LW OPN5 ORC6 OSBPL10 OSGEPL1 OSM OTP OTUD6A OTULIN OTX2 PAFAH1B1 PAK2 PARP8 PAX5 PAX6 PBRM1 PCBP1 PCDH18 PCDHB3 PCDHB7 PCLAF PCNA PCNT PCNX1 PCOLCE PDCD1 PDCD1LG2 PDGFC PDGFRB PDIA3 PDIA4 PDILT PDP1 PDS5B PFKP PGF PGK2 PGR PHB1 PHB2 PIGS PIH1D1 PIK3CA PIK3CB PIK3CD PIK3CG PIK3R1 PIK3R2 PJA1 PJA2 PLA2G2D PLA2G7 PLD1 PLK1 PLOD3 PLPP2 PLXDC1 PLXNA2 PLXNB2 PMEL PMS1 PMS2 PNLIPRP1 PNPT1 POLD1 POLE POLQ POLR1F POLR2A POLR2B POLR2C POLR2D POLR2G POLR2L POLR3B POM121L12 POPDC3 POU2AF1 POU2F2 POU4F3 PPBP PPCS PPIL2 PPP2R1A PPP4R3B PRCC PRDM1 PRDM10 PRDM14 PRELID1 PRF1 PRICKLE1 PRICKLE3 PRKCD PRKCE PRKCQ PRKN PROP1 PRPF19 PRPF38A PRPF8 PRRC2A PRSS35 PRSS58 PSIP1 PSKH2 PSMA1 PSMA2 PSMA3 PSMA4 PSMA5 PSMA6 PSMA7 PSMA8 PSMB1 PSMB10 PSMB11 PSMB2 PSMB3 PSMB4 PSMB5 PSMB6 PSMB7 PSMB8 PSMB9 PSMC1 PSMC2 PSMC3 PSMC4 PSMC5 PSMC6 PSMD1 PSMD10 PSMD11 PSMD12 PSMD13 PSMD14 PSMD2 PSMD3 PSMD4 PSMD5 PSMD6 PSMD7 PSMD8 PSMD9 PSME1 PSME2 PSME3 PSME4 PSMF1 PSTPIP2 PTAR1 PTCH1 PTEN PTER PTF1A PTGR3 PTGS2 PTK7 PTMA PTPN11 PTPN14 PTPN21 PTPN6 PTPN7 PTPRC PTPRCAP PTPRF PUF60 PVR PYCARD PYGL RAB1A RAB2B RAB6A RAC1 RAD51D RAF1 RAG1 RAN RANGAP1 RARA RARS2 RASA1 RAX RB1 RB1CC1 RBBP4 RBBP6 RBCK1 RBL2 RBM10 RBM34 RBM45 RBM5 RBM7 RBMX RBX1 RCE1 RCHY1 RCOR2 RCOR3 RDH12 RDH8 RECQL REL RELA RELB RELN RER1 RFWD3 RGS16 RHBDL2 RHEB RHOA RIGI RIPK2 RIT1 RLF RLIM RMP64 RNASE11 RNASE8 RNASE9 RNASEH2A RND2 RNF111 RNF114 RNF115 RNF123 RNF126 RNF130 RNF138 RNF14 RNF144B RNF182 RNF19A RNF19B RNF213 RNF217 RNF220 RNF25 RNF34 RNF4 RNF41 RNF43 RNF6 RNF7 ROCK1 ROPN1 RORA RORB RORC ROS1 RPA1 RPA2 RPA3 RPAP1 RPL10A RPL11 RPL12 RPL13 RPL14 RPL15 RPL17 RPL18 RPL18A RPL19 RPL21 RPL22 RPL22L1 RPL23 RPL27 RPL27A RPL3 RPL30 RPL31 RPL32 RPL34 RPL35A RPL36 RPL37A RPL5 RPL6 RPL7 RPL8 RPLP0 RPLP1 RPS11 RPS12 RPS14 RPS15 RPS15A RPS16 RPS18 RPS19 RPS20 RPS21 RPS23 RPS27A RPS28 RPS3 RPS4X RPS5 RPS6 RPS7 RPS8 RRM1 RRM2 RRN3 RRP12 RRP1B RTL4 RTP2 RUNX1 RUNX1T1 RUNX3 RUVBL2 RWDD1 RXFP3 S100A8 S100A9 S100B SAMD7 SAMHD1 SAR1B SCAF11 SCAF4 SCGB1D1 SCN10A SCN3A SCYL1 SDAD1 SDHA SEC13 SEC23A SEC23B SEC24A SEC24B SEC24C SEC24D SEC31A SEC61A1 SEC61A2 SEC61B SEC61G SELE SELL SEMA4D SERPINB12 SETBP1 SETD2 SETDB2 SEZ6L2 SF1 SF3A1 SF3A2 SF3A3 SF3B1 SF3B3 SF3B5 SH2D1A SH2D1B SH3RF1 SIAH1 SIAH2 SIGLECL1 SIL1 SIN3A SIT1 SIX6 SKAP2 SKP1 SKP2 SLAMF1 SLAMF6 SLAMF7 SLAMF8 SLC10A1 SLC11A1 SLC17A2 SLC17A5 SLC17A6 SLC24A2 SLC25A3 SLC25A38 SLC2A10 SLC33A1 SLC35A1 SLC38A12 SLC39A5 SLC4A10 SLC4A7 SLC61A1 SLC6A5 SLC7A13 SMAD2 SMAD3 SMAD4 SMARCA1 SMARCA4 SMARCE1 SMC4 SMU1 SMURF1 SMURF2 SNAI1 SNAI2 SNAP23 SNAPC3 SNRNP200 SNRPA1 SNRPD1 SNRPD2 SNRPD3 SNRPE SNRPF SNRPG SNW1 SNX1 SNX18 SOCS1 SOCS3 SORBS1 SOS1 SOX17 SOX9 SPACA1 SPACA7 SPAG9 SPATA16 SPDL1 SPECC1L SPG11 SPHKAP SPI1 SPINK5 SPN SPO11 SPOP SPP1 SPPL2C SPRR4 SPSB1 SPSB2 SPSB4 SPTBN1 SRGN SRP19 SRP54 SRRT SRSF3 SRSF7 SSTR1 SSU72 SSX1 SSX2 SSX7 ST18 STAG2 STAG3 STAT1 STAT2 STAT3 STAT4 STAT5A STAT5B STAT6 STK11 STK40 STUB1 STX4 STXBP2 SUCNR1 SUGP1 SULF1 SULT4A1 SULT6B1 SUN5 SUPT6H SUPV3L1 SUSD3 SVIL SYK SYT6 SYTL2 TAAR1 TAAR2 TAAR5 TAAR6 TAAR8 TACC2 TAF1 TAF1L TAGAP TAL1 TAP1 TAP2 TAPBP TARS1 TAS1R2 TAS2R1 TAS2R16 TAS2R39 TAS2R41 TAS2R7 TAS2R8 TAS2R9 TBC1D21 TBC1D23 TBK1 TBL1XR1 TBP TBR1 TBX21 TBX3 TCAIM TCF12 TCF7 TCF7L2 TCHHL1 TCL1B TDO2 TDP1 TECTA TERT TEX28 TEX55 TFAP2B TFRC TGFB1 TGFB2 TGFBR2 TGIF1 THBS1 THOC2 THRAP3 THY1 TIAL1 TICAM1 TIGIT TIMD4 TIMP1 TIPARP TIRAP TLK2 TLR1 TLR2 TLR3 TLR4 TLR5 TLR6 TLR7 TLR8 TLR9 TMED2 TMEM174 TMEM234 TMIGD2 TMPRSS11F TMPRSS6 TNF TNFAIP3 TNFAIP8 TNFRSF10A TNFRSF10B TNFRSF10C TNFRSF11A TNFRSF11B TNFRSF12A TNFRSF13B TNFRSF13C TNFRSF14 TNFRSF17 TNFRSF18 TNFRSF1A TNFRSF1B TNFRSF21 TNFRSF25 TNFRSF4 TNFRSF8 TNFRSF9 TNFSF10 TNFSF11 TNFSF12 TNFSF13 TNFSF13B TNFSF14 TNFSF15 TNFSF18 TNFSF4 TNFSF8 TNFSF9 TNIK TNNC2 TOLLIP TOP2A TP53 TP63 TPD52L3 TPP2 TPRX1 TRA2A TRAF2 TRAF3 TRAF6 TRAF7 TRAIP TRAK2 TREM1 TREM2 TRIM11 TRIM17 TRIM21 TRIM29 TRIM32 TRIM36 TRIM37 TRIM39 TRIM4 TRIM41 TRIM42 TRIM50 TRIM60 TRIM63 TRIM69 TRIM71 TRIM9 TRIML1 TRIP11 TRIP12 TSC1 TSGA13 TSHZ2 TSSK1B TSSK6 TTK TUBA1C TUBB TULP4 TVP23B TWIST1 TXNDC8 TXNIP TXNL1 TXNL4A TYK2 TYR TYROBP U2AF1 UBA1 UBA3 UBA5 UBA52 UBA6 UBA7 UBAC1 UBB UBC UBE2A UBE2B UBE2C UBE2D1 UBE2D2 UBE2D3 UBE2D4 UBE2E1 UBE2E2 UBE2E3 UBE2F UBE2G1 UBE2G2 UBE2H UBE2I UBE2J1 UBE2J2 UBE2K UBE2L3 UBE2L6 UBE2M UBE2N UBE2O UBE2Q1 UBE2Q2 UBE2R2 UBE2S UBE2U UBE2V1 UBE2V2 UBE2W UBE2Z UBE3A UBE3B UBE3C UBE3D UBE4A UBL3 UBL5 UBOX5 UBR1 UBR2 UBR4 UBR5 UBTD1 UFL1 UGCG UGGT1 UGGT2 UGP2 UMOD UNC13B UNC79 UNCX UNKL UPF2 UROC1 USP13 USP17L2 USP21 USP24 USP25 USP26 USP29 USP31 USP39 USP9X VAMP3 VAMP8 VCAM1 VCAN VCP VEGFA VEGFB VEGFC VHL VN1R2 VN1R4 VPS26C VPS29 VPS35L VPS8 VSIR VTCN1 VWA5A WASF3 WDFY3 WDR20 WDR24 WDR33 WDR48 WDR55 WDR6 WDR7 WDTC1 WFDC10A WRN WSB1 WT1 WWP1 XAB2 XCL2 XCR1 XRCC6 YJU2 YLPM1 ZAP70 ZBTB16 ZBTB46 ZC3H12A ZCCHC13 ZEB1 ZFAND3 ZFP36L2 ZIC3 ZIM3 ZMYM4 ZNF318 ZNF569 ZNF597 ZNF691 ZNF750 ZNF804B ZNRF1 ZNRF2 ZNRF4

Column: mmc2.xlsx-gRNAs-HGNC_ID
Caption: average from two independent screens performed on separate days. See also Figure S1 and **Table S1**  Table S1, CRISPR-Cas9 screens, Related to Figure 1
Genes (2086): A2M ABCB1 ABCB11 ABCB7 ABCC2 ABCC9 ABCE1 ABCF1 ABCG2 ABL1 ABL2 ABRA ACOT12 ACOT13 ACSS1 ACTL9 ACTR10 ACTRT1 ACVR1B ACVR2A ADA ADAM17 ADAM18 ADAM30 ADAMTS12 ADAMTS13 ADCY4 ADGRF5 ADGRG4 ADGRL2 ADNP2 ADORA2A AEBP1 AFM AGXT AHNAK AICDA AIF1 AIG1 AIP AJUBA AKR7A3 AKT1 AKT3 ALAD ALAS1 ALCAM ALDH1A2 ALDH3A1 ALDH7A1 ALG3 ALG5 ALK ALOX15B ALOX5 ALX3 AMER1 ANAPC1 ANAPC10 ANAPC11 ANAPC13 ANAPC2 ANAPC4 ANAPC5 ANAPC7 ANGPTL6 ANKLE2 ANKRD46 ANP32B ANXA1 ANXA13 APAF1 APC APP APPBP2 AQR AR ARAF AREL1 ARF3 ARF6 ARFGEF1 ARG1 ARG2 ARGFX ARHGAP21 ARHGAP35 ARHGEF18 ARID1A ARID2 ARIH2 ARNT2 ASB1 ASB10 ASB11 ASB12 ASB13 ASB14 ASB15 ASB16 ASB17 ASB18 ASB2 ASB3 ASB4 ASB5 ASB6 ASB7 ASB8 ASB9 ASCC3 ASPH ASXL1 ATF1 ATF2 ATF3 ATF4 ATF7IP ATG12 ATG13 ATG16L1 ATG2A ATG5 ATG7 ATM ATP6V0C ATP6V0D1 ATP6V1B2 ATP6V1G3 ATP9A ATR ATRX ATXN3 AWAT1 AXIN1 AXIN2 AXL B2M B3GAT1 BANF2 BANK1 BAP1 BATF BAX BCAR1 BCL10 BCL2 BCL2L1 BCL2L11 BCL6 BCOR BCORL1 BICC1 BID BIRC2 BIRC5 BLMH BLNK BMP15 BMPR1A BPIFA3 BPIFB6 BRAF BRCA1 BRCA2 BRD7 BRF2 BRINP1 BRINP2 BRWD3 BST2 BTBD1 BTBD6 BTK BTLA BTN1A1 BTN2A2 BTN3A1 BTN3A2 BTNL8 BTRC BUB1 BUD13 C10orf120 C10orf53 C16orf78 C19orf47 C1QA C1QB C20orf173 C3 C3AR1 C5 CA10 CA4 CABP2 CACNA1A CACNG4 CACNG5 CALR CAMP CANX CARD11 CARS1 CARS2 CASP1 CASP10 CASP3 CASP8 CBFB CBLB CBLL2 CCDC134 CCDC83 CCL1 CCL11 CCL13 CCL14 CCL15 CCL16 CCL17 CCL18 CCL19 CCL2 CCL20 CCL21 CCL22 CCL23 CCL24 CCL25 CCL26 CCL27 CCL28 CCL3 CCL4 CCL5 CCL7 CCL8 CCN3 CCNA2 CCNB2 CCNC CCND1 CCND3 CCNF CCR1 CCR2 CCR3 CCR4 CCR5 CCR6 CCR7 CCR9 CCRL2 CCS CCT3 CCT8 CCT8L2 CD14 CD160 CD163 CD19 CD1A CD1C CD1D CD2 CD200 CD200R1L CD209 CD22 CD226 CD244 CD247 CD27 CD274 CD276 CD28 CD33 CD34 CD36 CD37 CD38 CD3D CD3E CD3G CD4 CD40 CD40LG CD44 CD47 CD48 CD5 CD52 CD53 CD55 CD58 CD59 CD6 CD63 CD68 CD69 CD70 CD74 CD79A CD79B CD80 CD83 CD86 CD8A CD8B CD99 CDC123 CDC16 CDC20 CDC23 CDC26 CDC27 CDC34 CDC42BPA CDC5L CDC7 CDH1 CDH5 CDHR2 CDK1 CDK12 CDK19 CDK4 CDK6 CDKN1A CDKN1B CDKN2A CDKN2C CDKN3 CDT1 CDX4 CDY1B CDY2B CEACAM1 CEACAM8 CEBPB CENPF CEP55 CEP57L1 CETN1 CFAP100 CFHR2 CFHR5 CHD3 CHD4 CHD8 CHEK2 CHIC2 CHMP2A CHRNA1 CHRNB3 CHUK CIC CIITA CKAP5 CKLF CLDN17 CLEC2A CLEC4A CLEC4C CLEC5A CLEC6A CLEC7A CLP1 CLRN1 CMKLR1 CNBD1 CNGA2 CNGB3 CNNM4 CNOT12 CNPY3 CNR2 COIL COL13A1 COL17A1 COL23A1 COL25A1 COL2A1 COL3A1 COPA COPB1 COPB2 COPE COPS5 COPZ1 CORO1A COX18 CPLANE1 CPNE8 CPSF2 CPSF3 CR2 CREB1 CREB3L2 CREB3L3 CREB5 CREBBP CROCC CRP CRTAM CRYGB CS CSE1L CSF1 CSF1R CSF2 CSF2RB CSF3 CSF3R CSH1 CSHL1 CSMD2 CSMD3 CST9 CST9L CTAG1B CTAG2 CTCF CTDP1 CTLA4 CTNNB1 CTNND1 CTR9 CTSG CTSL CTSS CTSV CUL1 CUL2 CUL3 CUL5 CUL7 CWF19L2 CX3CL1 CX3CR1 CXCL1 CXCL10 CXCL11 CXCL12 CXCL13 CXCL14 CXCL16 CXCL2 CXCL3 CXCL5 CXCL6 CXCL8 CXCL9 CXCR1 CXCR2 CXCR3 CXCR4 CXCR5 CXCR6 CXorf66 CYBA CYBB CYLC2 CYP11B2 DAGLA DAO DARS1 DAZAP1 DCAF8L1 DDB1 DDI1 DDX18 DDX20 DDX23 DDX3X DDX42 DDX56 DEFB1 DEFB104A DEFB127 DET1 DGAT2 DGAT2L6 DHDDS DHRS9 DHX16 DHX37 DLST DMBT1 DMD DMGDH DMRT1 DMXL2 DNAH5 DNAJA3 DNALI1 DNMT1 DNMT3A DNMT3B DOK6 DPP4 DRD3 DRG2 DSPP DST DTX3L DUSP21 DUSP4 DUSP6 DUT DYNC1I2 DYRK1A DYSF DZIP3 EBF4 EBI3 EEF1A1 EFCAB3 EFNA4 EFTUD2 EGFR EGR1 EGR2 EGR3 EHD3 EHMT1 EHMT2 EIF1AX EIF2AK2 EIF2B2 EIF2B3 EIF2B4 EIF2S3 EIF3A EIF3B EIF3D EIF3F EIF3I EIF4A3 ELAC2 ELF3 ELK1 ELOB ELOC ENDOG ENG ENPP3 ENTPD1 EOMES EP300 EPCAM EPHA2 EPHA3 ERAP1 ERAP2 ERBB2 ERBB3 ERC1 ERCC2 ERG ERH ESF1 ESR1 ETS1 ETV4 EVPL EXD2 EXOC7 EXOSC2 F13B FADD FAM171A1 FAM3B FAM47A FAM47B FAM47C FAS FASLG FAT1 FBXL12 FBXL13 FBXL14 FBXL15 FBXL16 FBXL18 FBXL19 FBXL20 FBXL22 FBXL3 FBXL4 FBXL5 FBXL7 FBXL8 FBXO10 FBXO15 FBXO17 FBXO2 FBXO21 FBXO22 FBXO27 FBXO30 FBXO31 FBXO32 FBXO4 FBXO40 FBXO41 FBXO44 FBXO5 FBXO6 FBXO7 FBXO9 FBXW10 FBXW11 FBXW12 FBXW2 FBXW4 FBXW5 FBXW7 FBXW8 FBXW9 FCER1G FCER2 FCGR1A FCGR2A FCGR2B FCGR3A FCGR3B FCMR FCRLA FEZF2 FGF4 FGF6 FGFR1 FGFR2 FGFR3 FLRT3 FLT3 FLT3LG FLVCR2 FN1 FNBP4 FNDC3B FOS FOXA1 FOXA2 FOXJ3 FOXM1 FOXO1 FOXP3 FOXR1 FREM2 FRMD4A FRMD7 FRS3 FSCB FSHR FUBP1 FUT4 FYB1 FYN FZR1 G6PD GABRA6 GABRB1 GABRE GADD45GIP1 GALNT14 GALNT7 GALNTL5 GAN GARIN3 GATA3 GATAD2B GBP1 GCM2 GDF2 GFRAL GH2 GHRH GHSR GINS1 GJA10 GJD2 GK2 GLDN GLE1 GLI2 GLI3 GLT6D1 GMEB2 GNA11 GNAQ GNAS GNB2 GNE GNLY GPAA1 GPI GPN1 GPR101 GPR139 GPR148 GPR151 GPR174 GPR18 GPR31 GPR32 GPR45 GPR84 GPS2 GPX1 GPX5 GRAMD1B GRAP2 GRIA2 GRIN2A GRIN2D GRM3 GRM6 GSC2 GSX1 GSX2 GTF2B GTF2I GTPBP4 GUSB GZMA GZMB GZMH GZMK GZMM H1-2 H1-8 H2AC1 H2BW2 H3-5 H4C7 HACE1 HAS1 HAVCR1 HAVCR2 HCRTR2 HDAC1 HDAC2 HDAC3 HDAC4 HDAC8 HECTD1 HECTD2 HECTD3 HECW2 HERC1 HERC2 HERC3 HERC4 HERC5 HERC6 HES1 HES5 HEY1 HEY2 HEYL HGF HHLA2 HIF1A HINFP HIVEP1 HLA-A HLA-B HLA-C HLA-DMA HLA-DMB HLA-DOA HLA-DOB HLA-DPA1 HLA-DPB1 HLA-DQA1 HLA-DQA2 HLA-DQB2 HLA-DRA HLA-DRB1 HLA-E HLA-F HLA-G HMBS HMGB1 HMGCS1 HMGXB4 HNRNPF HNRNPH1 HNRNPK HOXA1 HPS1 HRAS HRH1 HSD17B10 HSD17B12 HSFY2 HSPA5 HTR1A HTR3D HTRA4 HUWE1 HYAL2 HYOU1 IBSP ICAM1 ICAM2 ICAM3 ICAM4 ICOS ICOSLG ID2 ID3 IDE IDH1 IDH2 IDO1 IFI16 IFI27 IFI35 IFI44L IFI6 IFIH1 IFIT1 IFIT2 IFIT3 IFITM1 IFITM2 IFNA10 IFNA14 IFNA16 IFNA17 IFNA2 IFNA6 IFNA7 IFNAR1 IFNB1 IFNG IFNGR1 IFNGR2 IFNW1 IGBP1 IGF1R IGF2R IGSF6 IKBKB IKBKG IKZF1 IKZF2 IKZF3 IKZF4 IL10 IL10RA IL10RB IL11 IL11RA IL12A IL12B IL12RB2 IL13 IL13RA2 IL15 IL16 IL17A IL17F IL18 IL18BP IL19 IL1A IL1B IL1R1 IL1R2 IL1RAP IL1RN IL2 IL20 IL20RA IL20RB IL21 IL22 IL22RA1 IL22RA2 IL23A IL23R IL24 IL27 IL2RA IL2RB IL2RG IL3 IL31 IL32 IL33 IL36A IL38 IL3RA IL4 IL4R IL5 IL5RA IL6 IL6R IL6ST IL7 IL7R IL9 INO80 INPPL1 IPO11 IPO8 IPO9 IRAK1 IRAK2 IREB2 IRF1 IRF2 IRF3 IRF4 IRF5 IRF6 IRF7 IRF8 IRF9 IRS1 ISG15 ISG20 ITCH ITGA1 ITGA2 ITGA4 ITGA5 ITGA6 ITGA7 ITGA9 ITGAE ITGAL ITGAM ITGAV ITGAX ITGB1 ITGB2 ITGB3 ITGB4 ITGB5 ITGB7 ITIH2 ITK ITPR3 ITPRID2 JADE1 JAG1 JAK1 JAK2 JAK3 JAML JCHAIN KANSL1 KARS1 KAT8 KATNBL1 KBTBD13 KBTBD6 KBTBD7 KBTBD8 KCNG4 KCNJ12 KCNK10 KCNK18 KCNMA1 KCTD2 KCTD5 KCTD6 KCTD7 KDM5C KDM6A KDR KEAP1 KHDC3L KIF11 KIF12 KIF14 KIF20B KIF23 KIF4A KIR2DL1 KIR2DL3 KIR3DL3 KIT KLF2 KLF5 KLHL11 KLHL13 KLHL2 KLHL20 KLHL21 KLHL22 KLHL25 KLHL3 KLHL41 KLHL42 KLHL5 KLHL9 KLRB1 KLRD1 KLRF1 KLRG1 KLRK1 KMT2A KMT2B KMT2C KMT2D KRAS KREMEN1 KRT222 KRT26 KRT28 KRT5 KRT7 KRT82 KRTAP10-1 KRTAP10-10 KRTAP10-11 KRTAP10-12 KRTAP10-2 KRTAP10-5 KRTAP10-8 KRTAP11-1 KRTAP13-1 KRTAP13-3 KRTAP13-4 KRTAP15-1 KRTAP23-1 KRTAP26-1 KRTAP5-2 KRTAP9-3 L1CAM LAG3 LAIR1 LALBA LAMA4 LAMB1 LAMB4 LAMP1 LAMP3 LAMTOR4 LAPTM4B LAPTM5 LARP1 LARP4 LARS2 LAT LCK LCN2 LCN9 LEMD2 LENG8 LGALS1 LGALS3 LGALS9 LIF LILRA1 LILRB1 LILRB2 LMAN2 LMNA LMNB1 LMO7 LNPEP LNX1 LONP2 LONRF1 LRG1 LRP1 LRP2 LRR1 LRRC10 LRRC41 LRRC8A LRRTM3 LRRTM4 LRSAM1 LSM2 LSM3 LSM4 LSM5 LSM7 LST1 LTA LTB LTBP1 LTBR LTN1 LUZP4 LY9 LY96 LYN LYZ LYZL1 LYZL6 M6PR MACF1 MAD2L1 MADCAM1 MADD MAF MAGEA1 MAGEA10 MAGEA12 MAGEA3 MAGEA4 MAGEB10 MAGEB18 MAGEB4 MAGEC2 MAGEC3 MAK16 MAN2A1 MANBA MAP2 MAP2K1 MAP2K2 MAP2K4 MAP2K7 MAP3K1 MAP3K12 MAP3K5 MAP3K7 MAPK1 MAPK11 MAPK14 MAPK3 MAPK8 MAPKAPK2 MAPRE3 MARCHF4 MAS1 MAT2A MBD3L1 MBD5 MBL2 MC1R MC2R MCL1 MCM7 MCMBP MED12 MED13L MED23 MED28 MED6 MED7 MEF2C MEF2D MELK MEP1A MERTK MET MEX3C MFAP1 MFSD8 MGA MGAT4A MGMT MGRN1 MIB2 MICAL2 MIF MINAR1 MKI67 MKRN1 MLANA MLH1 MLH3 MME MMP2 MMP9 MNDA MOGS MPO MRC1 MRC2 MRGPRX1 MRGPRX4 MRPS21 MS4A1 MS4A13 MS4A5 MSGN1 MSH2 MSH3 MST1R MTDH MTERF2 MTMR2 MTMR4 MTNR1B MTOR MTR MTTP MUC1 MX1 MYC MYCL MYD88 MYF5 MYH9 MYLIP MYO1B MYO1E N4BP1 NAA30 NAA38 NAPA NARS1 NAV2 NCAPD3 NCBP2 NCF1 NCF2 NCF4 NCOA6 NCOR1 NCR1 NCR3 NECTIN1 NECTIN2 NECTIN3 NECTIN4 NEDD1 NEDD4 NEDD4L NEUROD4 NEUROD6 NEUROG1 NF1 NF2 NFATC1 NFATC3 NFATC4 NFE2L2 NFKB1 NFKB2 NFKBIA NFKBIZ NHS NID2 NIFK NIN NIPBL NKG7 NLRP3 NLRP5 NLRP8 NMS NMT2 NOCT NOD1 NOD2 NOS2 NOTCH1 NOTCH2 NOTCH3 NOX3 NPEPPS NPIPA5 NPVF NR1I3 NRAS NRBF2 NRDE2 NRP1 NRP2 NRXN2 NSD1 NSF NT5E NTN3 NUCLEOLIN NUDCD2 NUDT21 NUMA1 NUP160 NUP214 NUP62 NUP93 NUTF2 NYX OAS1 OAS2 OAS3 OBSCN OC90 OCA2 OLIG3 OPN1LW OPN5 ORC6 OSBPL10 OSGEPL1 OSM OTP OTUD6A OTULIN OTX2 PAFAH1B1 PAK2 PARP8 PAX5 PAX6 PBRM1 PCBP1 PCDH18 PCDHB3 PCDHB7 PCLAF PCNA PCNT PCNX1 PCOLCE PDCD1 PDCD1LG2 PDGFC PDGFRB PDIA3 PDIA4 PDILT PDP1 PDS5B PFKP PGF PGK2 PGR PHB1 PHB2 PIGS PIH1D1 PIK3CA PIK3CB PIK3CD PIK3CG PIK3R1 PIK3R2 PJA1 PJA2 PLA2G2D PLA2G7 PLD1 PLK1 PLOD3 PLPP2 PLXDC1 PLXNA2 PLXNB2 PMEL PMS1 PMS2 PNLIPRP1 PNPT1 POLD1 POLE POLQ POLR1F POLR2A POLR2B POLR2C POLR2D POLR2G POLR2L POLR3B POM121L12 POPDC3 POU2AF1 POU2F2 POU4F3 PPBP PPCS PPIL2 PPP2R1A PPP4R3B PRCC PRDM1 PRDM10 PRDM14 PRELID1 PRF1 PRICKLE1 PRICKLE3 PRKCD PRKCE PRKCQ PRKN PROP1 PRPF19 PRPF38A PRPF8 PRRC2A PRSS35 PRSS58 PSIP1 PSKH2 PSMA1 PSMA2 PSMA3 PSMA4 PSMA5 PSMA6 PSMA7 PSMA8 PSMB1 PSMB10 PSMB11 PSMB2 PSMB3 PSMB4 PSMB5 PSMB6 PSMB7 PSMB8 PSMB9 PSMC1 PSMC2 PSMC3 PSMC4 PSMC5 PSMC6 PSMD1 PSMD10 PSMD11 PSMD12 PSMD13 PSMD14 PSMD2 PSMD3 PSMD4 PSMD5 PSMD6 PSMD7 PSMD8 PSMD9 PSME1 PSME2 PSME3 PSME4 PSMF1 PSTPIP2 PTAR1 PTCH1 PTEN PTER PTF1A PTGR3 PTGS2 PTK7 PTMA PTPN11 PTPN14 PTPN21 PTPN6 PTPN7 PTPRC PTPRCAP PTPRF PUF60 PVR PYCARD PYGL QARS1 RAB1A RAB2B RAB6A RAC1 RAD51D RAF1 RAG1 RAN RANGAP1 RARA RARS2 RASA1 RAX RB1 RB1CC1 RBBP4 RBBP6 RBCK1 RBL2 RBM10 RBM34 RBM45 RBM5 RBM7 RBMX RBX1 RCE1 RCHY1 RCOR2 RCOR3 RDH12 RDH8 RECQL REL RELA RELB RELN RER1 RFWD3 RGS16 RHBDL2 RHEB RHOA RIGI RIPK2 RIT1 RLF RLIM RMP64 RNASE11 RNASE8 RNASE9 RNASEH2A RND2 RNF111 RNF114 RNF115 RNF123 RNF126 RNF130 RNF138 RNF14 RNF144B RNF182 RNF19A RNF19B RNF213 RNF217 RNF220 RNF25 RNF34 RNF4 RNF41 RNF43 RNF6 RNF7 ROCK1 ROPN1 RORA RORB RORC ROS1 RPA1 RPA2 RPA3 RPAP1 RPL10A RPL11 RPL12 RPL13 RPL14 RPL15 RPL17 RPL18 RPL18A RPL19 RPL21 RPL22 RPL22L1 RPL23 RPL27 RPL27A RPL3 RPL30 RPL31 RPL32 RPL34 RPL35A RPL36 RPL37A RPL5 RPL6 RPL7 RPL8 RPLP0 RPLP1 RPS11 RPS12 RPS14 RPS15 RPS15A RPS16 RPS18 RPS19 RPS20 RPS21 RPS23 RPS27A RPS28 RPS3 RPS4X RPS5 RPS6 RPS7 RPS8 RRM1 RRM2 RRN3 RRP12 RRP1B RTL4 RTP2 RUNX1 RUNX1T1 RUNX3 RUVBL2 RWDD1 RXFP3 S100A8 S100A9 S100B SAMD7 SAMHD1 SAR1B SARS1 SCAF11 SCAF4 SCGB1D1 SCN10A SCN3A SCYL1 SDAD1 SDHA SEC13 SEC23A SEC23B SEC24A SEC24B SEC24C SEC24D SEC31A SEC61A1 SEC61A2 SEC61B SEC61G SELE SELL SEM1 SEMA4D SEPTIN14 SERPINB12 SETBP1 SETD2 SETDB2 SEZ6L2 SF1 SF3A1 SF3A2 SF3A3 SF3B1 SF3B3 SF3B5 SH2D1A SH2D1B SH3RF1 SIAH1 SIAH2 SIGLECL1 SIL1 SIN3A SIT1 SIX6 SKAP2 SKP1 SKP2 SLAMF1 SLAMF6 SLAMF7 SLAMF8 SLC10A1 SLC11A1 SLC17A2 SLC17A5 SLC17A6 SLC24A2 SLC25A3 SLC25A38 SLC2A10 SLC33A1 SLC35A1 SLC38A12 SLC39A5 SLC4A10 SLC4A7 SLC61A1 SLC6A5 SLC7A13 SMAD2 SMAD3 SMAD4 SMARCA1 SMARCA4 SMARCE1 SMC4 SMU1 SMURF1 SMURF2 SNAI1 SNAI2 SNAP23 SNAPC3 SNRNP200 SNRPA1 SNRPD1 SNRPD2 SNRPD3 SNRPE SNRPF SNRPG SNW1 SNX1 SNX18 SOCS1 SOCS3 SORBS1 SOS1 SOX17 SOX9 SPACA1 SPACA7 SPAG9 SPATA16 SPDL1 SPECC1L SPG11 SPHKAP SPI1 SPINK5 SPN SPO11 SPOP SPP1 SPPL2C SPRR4 SPSB1 SPSB2 SPSB4 SPTBN1 SRGN SRP19 SRP54 SRRT SRSF3 SRSF7 SSTR1 SSU72 SSX1 SSX2 SSX7 ST18 STAG2 STAG3 STAT1 STAT2 STAT3 STAT4 STAT5A STAT5B STAT6 STK11 STK40 STUB1 STX4 STXBP2 SUCNR1 SUGP1 SULF1 SULT4A1 SULT6B1 SUN5 SUPT6H SUPV3L1 SUSD3 SVIL SYK SYT6 SYTL2 TAAR1 TAAR2 TAAR5 TAAR6 TAAR8 TACC2 TAF1 TAF1L TAGAP TAL1 TAP1 TAP2 TAPBP TARS1 TAS1R2 TAS2R1 TAS2R16 TAS2R39 TAS2R41 TAS2R7 TAS2R8 TAS2R9 TBC1D21 TBC1D23 TBK1 TBL1XR1 TBP TBR1 TBX21 TBX3 TCAIM TCF12 TCF7 TCF7L2 TCHHL1 TCL1B TDO2 TDP1 TECTA TERT TEX28 TEX55 TFAP2B TFRC TGFB1 TGFB2 TGFBR2 TGIF1 THBS1 THOC2 THRAP3 THY1 TIAL1 TICAM1 TIGIT TIMD4 TIMP1 TIPARP TIRAP TLK2 TLR1 TLR2 TLR3 TLR4 TLR5 TLR6 TLR7 TLR8 TLR9 TMED2 TMEM174 TMEM234 TMIGD2 TMPRSS11F TMPRSS6 TNF TNFAIP3 TNFAIP8 TNFRSF10A TNFRSF10B TNFRSF10C TNFRSF11A TNFRSF11B TNFRSF12A TNFRSF13B TNFRSF13C TNFRSF14 TNFRSF17 TNFRSF18 TNFRSF1A TNFRSF1B TNFRSF21 TNFRSF25 TNFRSF4 TNFRSF8 TNFRSF9 TNFSF10 TNFSF11 TNFSF12 TNFSF13 TNFSF13B TNFSF14 TNFSF15 TNFSF18 TNFSF4 TNFSF8 TNFSF9 TNIK TNNC2 TOLLIP TOP2A TP53 TP63 TPD52L3 TPP2 TPRX1 TRA2A TRAF2 TRAF3 TRAF6 TRAF7 TRAIP TRAK2 TREM1 TREM2 TRIM11 TRIM17 TRIM21 TRIM29 TRIM32 TRIM36 TRIM37 TRIM39 TRIM4 TRIM41 TRIM42 TRIM50 TRIM60 TRIM63 TRIM69 TRIM71 TRIM9 TRIML1 TRIP11 TRIP12 TSC1 TSGA13 TSHZ2 TSSK1B TSSK6 TTK TUBA1C TUBB TULP4 TVP23B TWIST1 TXNDC8 TXNIP TXNL1 TXNL4A TYK2 TYR TYROBP U2AF1 UBA1 UBA3 UBA5 UBA52 UBA6 UBA7 UBAC1 UBB UBC UBE2A UBE2B UBE2C UBE2D1 UBE2D2 UBE2D3 UBE2D4 UBE2E1 UBE2E2 UBE2E3 UBE2F UBE2G1 UBE2G2 UBE2H UBE2I UBE2J1 UBE2J2 UBE2K UBE2L3 UBE2L6 UBE2M UBE2N UBE2O UBE2Q1 UBE2Q2 UBE2R2 UBE2S UBE2U UBE2V1 UBE2V2 UBE2W UBE2Z UBE3A UBE3B UBE3C UBE3D UBE4A UBL3 UBL5 UBOX5 UBR1 UBR2 UBR4 UBR5 UBTD1 UFL1 UGCG UGGT1 UGGT2 UGP2 UMOD UNC13B UNC79 UNCX UNKL UPF2 UROC1 USP13 USP17L2 USP21 USP24 USP25 USP26 USP29 USP31 USP39 USP9X VAMP3 VAMP8 VCAM1 VCAN VCP VEGFA VEGFB VEGFC VHL VN1R2 VN1R4 VPS26C VPS29 VPS35L VPS8 VSIR VTCN1 VWA5A WASF3 WDFY3 WDR20 WDR24 WDR33 WDR48 WDR55 WDR6 WDR7 WDTC1 WFDC10A WRN WSB1 WT1 WWP1 XAB2 XCL2 XCR1 XRCC6 YJU2 YLPM1 ZAP70 ZBTB16 ZBTB46 ZC3H12A ZCCHC13 ZEB1 ZFAND3 ZFP36L2 ZIC3 ZIM3 ZMYM4 ZNF318 ZNF569 ZNF597 ZNF691 ZNF750 ZNF804B ZNG1C ZNRF1 ZNRF2 ZNRF4
